Paper: PMC13516655
Source: Rummagene, which extracts columns of genes from supplementary tables. Genes are given as human symbols even where the study used another organism, and not in the table's order.

Column: v1.xml-Table_6-Gene
Genes (10): IL6 IL1B FGF2 JUN EGFR MMP9 AKT1 STAT3 MAPK3 TGFB1
